Source: Rummagene, which extracts columns of genes from supplementary tables. Genes are given as human symbols even where the study used another organism, and not in the table's order.

Genes (564): AACS, AAMP, AARS1, ABCC1, ABCF1, ABRACL, ACO2, ACOT8, ACSL3, ACTR10, AGPS, AHNAK, AIFM1, AIMP1, AIMP2, AK2, AKAP12, AKR1A1, ALCAM, ALDH1B1, ALDH2, ALDH3A2, ALDH4A1, ALDH7A1, ALG8, ALPL, AMN1, ANKMY2, ANO6, ANXA2, ANXA6, APCDD1, ARF5, ARG2, ARGLU1, ARHGDIB, ARHGEF1, ARHGEF40, ARMC10, ARPC1A, ARPC1B, ARRB1, ARV1, ASNS, ATL1, ATP13A1, ATP13A3, ATP2B4, ATP5PD, ATP5PF, ATP6V0A2, BANF1, BCAT2, BCLAF1, BCS1L, BLMH, BLVRB, BOD1L1, BOLA2, BOP1, C1GALT1, CALD1, CALM1, CAPN1, CAPN7, CAV2, CBR3, CCDC90B, CCNB1, CCND1, CD248, CD59, CD63, CDK5, CDKN2C, CEP43, CEP44, CFAP20, CGGBP1, CHCHD2, CHCHD3, CHD4, CHD9, CHMP5, CHPF, CHTOP, CKB, CLCN7, CLIC1, CLIC4, CLK1, CLK3, CLMN, CMTM3, COMMD3, COMT, COX5A, CPD, CPNE1, CPSF6, CPSF7, CPT1A, CSDE1, CSRP1, CTH, CUX2, CXADR, CYC1, CYRIB, DAPK1, DBI, DCAF6, DCBLD2, DCLK1, DCPH1, DCTN2, DCTN3, DDR2, DDT, DDX21, DDX23, DDX28, DDX46, DHX37, DKC1, DLG2, DLGAP1, DLST, DNAH3, DNMT1, DPY19L1, DPY30, DPYSL3, DUT, DYNC1H1, DYNC2I1, DYNLRB1, EBNA1BP2, ECE1, EEF1A2, EEF1B2, EFNB1, EIF2S2, EIF3A, EIF3B, EIF3CL, EIF3G, EIF4EBP1, EIF4H, ELAC2, EMD, EMP3, ENO1, ENPP1, ENSA, EPB41L2, EPHA2, EPHX1, EPPK1, ERGIC3, ERH, ERI1, ERLIN1, ETFA, ETFB, ETNK1, EXT2, EZR, F11R, FADS2, FADS3, FDPS, FH, FLNB, FLOT2, FRK, FTL, FTSJ3, FUBP1, FUBP3, G6PD, GAA, GALNT7, GAP43, GATM, GEMIN2, GFPT1, GJA1, GLB1L2, GLO1, GLOD4, GLRX5, GNA11, GNAI2, GNAQ, GNE, GNG12, GNL3, GOT2, GRHPR, GRWD1, GSTM3, GSTM4, GTF2A1, GTPBP4, GTPBP6, GYS1, H1-1, H1-5, H2AZ1, HADH, HCLS1, HDGFL2, HECTD1, HECTD4, HIBCH, HINT1, HINT2, HK1, HK2, HLA-A, HMBS, HMGA1, HMGB2, HMGB3, HMGCS1, HMGN1, HMOX2, HNRNPAB, HNRNPD, HNRNPK, HSBP1, HSD17B4, HSPA5, HSPA8, HSPB1, HSPD1, HSPE1, HSPG2, IDH1, IFI16, IGF1R, IGF2BP3, IGSF3, IL1RAP, INTS13, INTS3, IPO4, IQGAP2, ISYNA1, ITGA2, ITGB5, ITM2A, ITPA, JAK1, KIF4A, KLC1, KMT2A, LCLAT1, LDHA, LETM1, LGALS1, LIPA, LMNA, LONP1, LRRC59, LSM5, MAGOH, MAN2A1, MAP1LC3B2, MAPK9, MAU2, MBOAT7, MCAM, MCM2, MCM3, MCM5, MCM6, MCM7, MCU, MDH1, MDH2, MEAK7, MED28, MICOS13, MIF, MKLN1, MOB1B, MOGS, MRPL12, MRPS5, MRTO4, MSMO1, MT-CO2, MTPN, MTX2, MYL6B, MYO1B, MYO1C, NAA40, NAMPT, NARS1, NASP, NAT14, NAXE, NCAM1, NCOA5, NDUFAB1, NDUFAF2, NEDD1, NEFM, NEMF, NENF, NEO1, NHLRC2, NIBAN1, NIFK, NIPSNAP1, NNT, NOS1, NPEPPS, NPM1, NRCAM, NRDC, NSA2, NSD2, NT5C3A, NT5DC2, NUCLEOLIN, NUDCD2, NXF1, OAS3, OCIAD2, OXCT1, PAF1, PAFAH1B3, PAK1IP1, PALM, PALM3, PARK7, PC, PCDH7, PCK2, PDCD4, PDCD5, PDGFRB, PDIA6, PDLIM5, PEBP1, PFDN1, PFDN2, PFDN5, PFDN6, PFKM, PFN1, PGK1, PGLS, PGM2, PGRMC1, PHF6, PHGDH, PHOSPHO1, PHRF1, PIEZO1, PKP1, PLA2G4A, PLEC, PLIN3, PLS1, PNN, PNO1, PODXL, POLA1, POLE, POLR1A, POLR1B, POLR2A, PPA1, PPIH, PPIL4, PPP1R14B, PPP1R2, PRDX2, PRDX5, PRDX6, PREB, PREP, PREX1, PRKAR1A, PRKAR2B, PRNP, PRXL2A, PSAP, PSAT1, PSMC6, PSME2, PSPH, PTCD1, PTGFRN, PTOV1, PTPRF, PVR, PWP1, QPCTL, RAB18, RAB27A, RAB28, RAB33B, RAB3A, RAB3D, RAB4B, RAB5B, RAB6A, RABL6, RANGAP1, RBBP6, RBM28, RBM34, REEP6, RET, RHEB, RIF1, RIOK1, RIPK1, RNF139, RNF20, RNF5, RP2, RPN2, RPRD1B, RPS8, RRM1, RRP12, RSBN1L, RSF1, RSL1D1, RSRC2, RTN4, RTN4RL2, SAFB2, SAR1B, SCAMP3, SCFD1, SCP2, SCRN1, SDHB, SEC11C, SEC23A, SEC24C, SEC63, SELENOF, SERPINB2, SERPINH1, SF3B5, SKP1, SLC12A7, SLC15A2, SLC16A1, SLC19A1, SLC25A1, SLC25A10, SLC25A21, SLC25A24, SLC25A40, SLC26A2, SLC30A6, SLC39A10, SLC43A1, SLC44A2, SLC4A7, SLC5A6, SLC61A1, SLC6A6, SLC6A9, SLTM, SMARCA4, SMPD1, SNAP23, SNIP1, SNRPA1, SNRPD2, SPR, SPTBN1, SRI, SRPK2, SRSF7, SRSF9, STARD13, STARD7, STEAP2, STMN1, STOM, STT3A, STT3B, SUPT5H, SYNJ2BP, TAOK3, TBC1D24, TBCA, TCEA1, TCF12, TENM1, TEX264, TFRC, TGFB1, THRAP3, THYN1, TIMM50, TKFC, TM7SF2, TM9SF4, TMED4, TMEM237, TMEM33, TMEM87A, TMSB4X, TMT1A, TMT1B, TNFRSF10B, TP53I11, TPD52, TPI1, TRIP12, TSPAN8, TSPO, TSR1, TUBB, TUSC3, TXNDC12, TXNRD1, TYK2, U2AF2, UBA5, UBE2L3, UBE2N, UBE3C, UCHL1, UCHL3, UGT3A2, UHRF1, USP10, USP33, UTP20, UTP4, VARS1, VAT1, VBP1, VCP, VIM, VSNL1, WARS1, WDR76, WDR81, YARS1, YIPF3, YKT6, YME1L1, YWHAQ, YWHAZ, ZC3H18, ZC3HAV1L, ZCCHC3, ZMPSTE24, ZNF638
Column: cd-20-1690_supplementary_table_s2_suppst2.xlsx-Common_in_sh_39_40-Protein
Caption: Click here for additional data file

Paper: PMC8563374 (part 2 of 2)
